Gene lists read by software from the paper's tables and supplementary files (Rummagene). Names were converted to human gene symbols, whatever the organism studied; row order is not kept.

Genes (14): DEFB107A SRI AP1S2 VDAC1 MAGEB10 TGOLN2 VEGFC CENPB SUB1 ARHGEF37 ATP2A2 DAZAP2 MXRA7 CCND2
Column: 40246_2019_232_MOESM1_ESM.doc-0-Cardiac_muscle
Caption: protein-coding genes genetically associated with CVD annotated by Eupedia (https://www.eupedia.com/genetics/heart_disease_snp.shtml) and by scientific publications [**1**]  Figure S1. Schematic representation of the study design. Figure S2. Genomic location and sequence conservation of the human miR-3182 gene. A, Evolutionary conservation across 30 mammals is measured by PhastCons and PhyloP score. B, Pairwise alignment between the human miR-3182 gene and its gorila ortholog. Figure S3. Genomic location and sequence conservation of the human miR-6863 gene. Evolutionary conservation across 30 mammals is measured by PhastCons and PhyloP score. Figure S4. Genomic location and sequence conservation of the human miR-5582 gene. Evolutionary conservation across 30 mammals is measured by PhastCons and PhyloP score. Table S1. Targets of miR-3182 used for GSEA analysis. The NetWAS scores, which describe the probability of interaction between the host gene CDH13 and the predicted targets of miR-3182, are replaced by their fractional ranks. Validated targets are highlighted with a star. Table S2. Targets of miR-6863 used for GSEA analysis. The NetWAS scores, which describe the probability of interaction between the host gene SLC12A3 and the predicted targets of miR-5582, are replaced by their fractional ranks. Validated targets are highlighted with a star. Table S3. Targets of miR-5582 used for GSEA analysis. The NetWAS scores, which describe the probability of interaction between the host gene CKAP5 and the predicted targets gene of miR-5582, are replaced by their fractional ranks. Validated targets are highlighted with a star. (DOC 6113 kb)

Genes (10): MAP4 DEFB107A PAPPA MMP2 C11orf96 PTPRD DAB2IP CCND2 SGTB NOTCH3
Column: 40246_2019_232_MOESM1_ESM.doc-0-Vascular_endothelium

Genes (17): GPRIN1 CAPRIN2 SPRED3 SSH3 TFAP2A LIPG C10orf105 DAB1 CYP24A1 RBM28 ZNF699 PARD6B GRIK3 MADCAM1 LGI4 OPTC L3MBTL1
Column: 40246_2019_232_MOESM1_ESM.doc-1-Cardiac_muscle

Genes (17): ILF3 PFKM MRPL42 STMN1 BAG2 KIF11 PSMA4 PIAS2 HMGB2 CEBPG PHB1 KDM5B APPBP2 PCNA TXNRD1 AQP1 CCNA2
Column: 40246_2019_232_MOESM1_ESM.doc-2-Cardiac_muscle

Genes (19): CCNA2 RAD21 TOP2A CDKN3 RRM1 CKS2 NUSAP1 KIF11 STMN1 LRPPRC CENPF DNMT1 DLGAP5 CENPA MAD2L1 TFDP1 CCNB1 AURKA CSE1L
Column: 40246_2019_232_MOESM1_ESM.doc-2-Vascular_endothelium

Genes (19): RAD21 PRKDC CENPF CKS2 CCNB1 MCM4 TOP2A KIF11 NUSAP1 MSH2 CSE1L TACC1 CCNA2 RRM1 DNMT1 RFC5 AURKA COPS3 TFDP1
Column: 40246_2019_232_MOESM1_ESM.doc-2-Heart

Paper: PMC6714460
